Gene lists read by software from the paper's tables and supplementary files (Rummagene). Names were converted to human gene symbols, whatever the organism studied; row order is not kept.

Genes (11): MUC1 MUC12 MUC13 MUC17 MUC2 MUC4 MUC5AC MUC5B MUC6 MUC7 MUC8
Column: fuad022.nxml--Mucins
Caption: mucin (MUC) genes are known, encoding for secreted or membrane-bound mucins (Boltin et al. 201**3**)  Characteristics and distribution of mucins in the small intestine of adult humansMembrane-associated mucinsMUC1MUC3MUC4MUC12MUC13MUC17Secreted mucinsMUC2MUC5ACMUC5BMUC6MUC11MUC7MUC8

Paper: PMC10246847
